Paper: PMC11900817
Gene lists read by software from the paper's tables and supplementary files (Rummagene). Names were converted to human gene symbols, whatever the organism studied; row order is not kept.

Column: ijbsv21p2118s2.csv--TF
Genes (108): TEAD4, HNF4A, IRF1, EP300, THRB, CEBPA, ATF3, ZBTB40, TFDP2, ZNF264, NR2C1, FOXN2, ATF5, FOXA3, NR3C1, HIVEP1, NFATC1, ELF2, GATA6, TBX2, NFE2, SATB2, MYCN, ZNF18, MYBL2, IKZF2, MEIS2, NR4A1, YBX1, HNF1A, CREB3L2, SOX9, MAF, E2F3, TCF4, PBX1, NFIC, OTUD4, CEBPD, KLF3, GTF2IRD1, RXRA, ETS1, ZNF69, E2F8, NFIA, MZF1, KLF6, RHOXF2, TFCP2, FOS, CLOCK, HOXA3, CHD1, ETV3, MYBL1, ETS2, TBP, RARA, SMAD3, ZNF169, MLXIPL, ARID3A, BHLHE41, RFX1, KLF9, STAT4, ZNF430, JUND, CUX1, FOXP4, BACH2, ELK4, HLTF, E2F7, HNF1B, PPARG, NR2C2, IRF8, RFX2, ESRRA, SMAD5, SREBF2, PROX1, BCLAF1, TFDP1, ZFX, NFKB1, MAFB, SMARCC2, SOX17, MBD2, DBP, GABPA, NFE2L2, YY1, FOXA2, IKZF1, CREM, ELF1, ZNF678, ZNF516, FOSL2, MECP2, MAFG, ERG, JUN, E2F2

Column: ijbsv21p2118s3.csv--TargetGenes
Genes (26): CD36, SFMBT2, OSBP2, ST8SIA4, AGPAT4, EXO1, CYBRD1, ADCY7, KIT, GATA1, CDC7, TRNT1, SERPINH1, IKZF1, TAL1, SLC22A4, MAT2B, PIEZO1, ZEB2, ARHGAP6, HMGA2, LMNB2, ASB1, HYKK, INPP5D, UBE2Q2
